Source: Rummagene, which extracts columns of genes from supplementary tables. Genes are given as human symbols even where the study used another organism, and not in the table's order.

Genes (138): ARID3B, ARID5A, ATF2, ATF3, ATF7, BACH2, BATF, BATF3, BCL6, BHLHE22, CEBPB, CIC, CREB5, CREM, CUX1, CUX2, DBP, DDIT3, DLX5, E2F5, E2F7, ELF2, ELK1, ELK4, ERG, ESRRG, ETS1, ETS2, ETV2, ETV4, ETV6, FOS, FOSL1, FOXK1, FOXO3, FOXP1, FOXP2, GABPA, GATA2, GATA3, GATA4, GATA5, GATA6, GLIS2, HDX, HLF, HOXA1, HOXA2, HOXA3, HOXA4, HOXA5, HOXA6, HOXA7, HOXA9, HOXB3, HOXB4, HOXB7, HOXB8, HOXD8, HSF1, IKZF1, IRF2, IRF7, IRF8, IRF9, ISL1, JDP2, JUNB, JUND, LBX2, LEF1, LHX2, MAFF, MEF2A, MEF2D, MEOX1, MEOX2, MSX1, MYB, MYBL1, MYBL2, NFATC1, NFATC2, NFATC3, NFATC4, NFE2L2, NFIA, NFIB, NFIC, NFIL3, NFKB1, NFKB2, NR1H2, NR2C1, NR4A1, PHF21A, PHOX2A, PKNOX2, POU2F1, POU3F1, POU6F1, PRDM9, PRRX1, PRRX2, RAX, RBPJ, REL, RELB, RFX3, RFX7, RORC, SETBP1, SHOX2, SIX2, SOX11, SOX12, SOX13, SOX17, SOX18, SOX4, SOX6, SOX7, SP110, SPIB, SREBF1, STAT3, STAT4, STAT5A, STAT5B, STAT6, TAL1, TEAD1, TEAD2, TEAD4, TEF, TERF2, TFAP4, ZNF431
Column: LSA-2022-01870_TableS8.xlsx-All_Activators-TF_Binding_MOTIFs_Enriched_in_Regenerative_Stage_ECs_from_scRNA-seq_of_Whole_Heart

Genes (84): ARID3B, ATF2, ATF3, ATF7, BATF3, BHLHE22, CREB5, DBP, DLX5, ELF2, ELK4, ERG, ETS1, ETS2, ETV2, FOS, FOXP2, GATA2, GATA3, GATA4, GATA5, GATA6, HDX, HLF, HOXA1, HOXA2, HOXA5, HOXA9, HOXB3, HOXB4, HOXB7, HOXB8, HOXD8, IKZF1, IRF7, IRF9, ISL1, JDP2, JUNB, JUND, LBX2, LHX2, MEF2A, MEF2D, MEOX1, MEOX2, MSX1, MYB, MYBL1, NFATC1, NFATC2, NFATC3, NFATC4, NFIA, NFIB, NFIC, NFIL3, NR1H2, NR2C1, NR4A1, PHF21A, PHOX2A, POU3F1, PRDM9, PRRX1, PRRX2, RAX, REL, RELB, RFX3, RFX7, RORC, SETBP1, SHOX2, SOX12, SOX18, SOX7, SP110, SPIB, STAT5A, TEAD2, TEAD4, TEF, ZNF431
Column: LSA-2022-01870_TableS8.xlsx-Strong_Activators-TF_Binding_MOTIFs_Enriched_in_Regenerative_Stage_ECs_from_scRNA-seq_of_Whole_Heart

Genes (94): ASCC3, B2M, BST2, CD47, CHMP4B, CMPK2, CXCL10, DAXX, DDX24, DDX60, DHX58, DTX3L, EIF2AK2, GBP1, GBP2, GBP6, GBP7, HERC5, HERC6, HFE, HLA-A, HLA-B, HLA-C, HLA-E, HLA-F, HLA-G, IFI27, IFI27L1, IFI27L2, IFI35, IFI44, IFI44L, IFI6, IFIH1, IFIT1, IFIT1B, IFIT2, IFIT3, IFITM3, IRF7, IRF9, IRGM, ISG15, ISG20, LGALS8, LGALS9, LGALS9B, LGALS9C, LY6E, MITD1, MX1, MX2, NMI, OAS1, OAS2, OAS3, OASL, OGFR, PARP12, PARP14, PARP9, PSMB10, PSMB8, PSMB9, PSME1, PSME2, RIGI, RNF213, RSAD2, RTP4, SAMD9L, SAMHD1, SHISA5, SIGLEC1, SLFN5, SP100, SP110, STAT1, STAT2, TAP1, TAP2, TAPBP, TOR1AIP1, TOR3A, TRAFD1, TRIM25, TRIM5, TSPO, UBE2L6, USP18, USP25, XAF1, ZBP1, ZC3HAV1
Column: LSA-2022-01870_TableS3.xlsx-ISG_used_for_scoring_ECs-Symbols

Paper: PMC10681909
